Paper: PMC4774490
Gene lists read by software from the paper's tables and supplementary files (Rummagene). Names were converted to human gene symbols, whatever the organism studied; row order is not kept.

Column: bt-24-109.nxml--Rhomboids
Caption: common structure, six or seven transmembrane domains (Ha et al., 2013) as seen in **Table 1**  Mammalian rhomboid family proteinsPARLRHBDL1RHBDL2RHBDL3RHBDL4 (RHBDD1)iRhom1iRhom2Derlin1Derlin2Derlin3UBAC2TMEM115RHBDD2RHBDD3
Genes (10): RHBDF2, TMEM115, RHBDD2, RHBDL2, RHBDL1, UBAC2, RHBDL3, RHBDF1, PARL, RHBDD3
